Source: Rummagene, which extracts columns of genes from supplementary tables. Genes are given as human symbols even where the study used another organism, and not in the table's order.

Genes (469): FGF7, KLF4, PTPN11, BRAF, CASP3, DICER1, TBX21, FANCD2, MAPK1, YY1, DAG1, MCL1, ARAF, NKX2-1, PTK2, CDC73, KAT6A, BCORL1, EWSR1, MUC16, FANCG, BCL2, PTEN, TSC1, FGF3, HNF1A, CDH1, RARA, CREB1, CCND3, AKR1B10, EML4, TET1, PBRM1, FOXP1, IFNAR2, SMARCA4, MSH5, BARD1, CD79B, ROS1, FAS, NF1, KDM5A, RICTOR, SYK, AK5, CYP3A4, PRDM1, GRM8, CRTC1, BRIP1, SPP1, AR, TFE3, GSTP1, GRM3, TNFRSF8, IRF4, IDH2, FGFR1, EPHA7, MTA3, MDM4, MAX, PARP4, NBN, BCL2L11, KDM6A, HDAC4, FGF10, GLI1, BTK, NSD3, SMARCA2, GRIN2A, IGF1R, MAP2K4, LMO1, IGH, BRCA2, JAK1, BCL2L2, TCF3, MPL, RAD50, FRS2, RAC1, STK11, SPOP, PIGF, SF3B1, RAF1, STAT3, KDR, MET, SNCAIP, IL7R, NSD2, CIC, LPP, CHD4, AXL, UGT1A1, ATM, H3-3A, ADGRB3, HRAS, CCNE1, CTNNA1, SMO, RARB, FH, EPHB2, GRB2, BRCA1, BRD1, TLR4, MUC1, FGF14, CTNNB1, IKBKE, QKI, MAZ, FLCN, EPHA3, RAD21, KMT2C, TERT, MTOR, ERBB3, VHL, SPTA1, FLT4, APCDD1, TNFRSF14, DAXX, FOXM1, ADAMTS12, IRS2, GNAQ, NOTCH2, SDHB, SDHA, ZNF703, CEBPB, AKT2, NPM1, BTG1, TSC2, JAK3, FOXO3, SRC, MED12, MEF2B, GATA3, ZNF143, FANCE, INHBA, PIK3C3, IDH1, RNF43, HRH2, ALK, CDK2, MSR1, AKT1, FANCF, CYP17A1, FLT3, CSF1R, PDCD1, EPHB1, SRD5A2, PARP2, NFKBIA, SOX9, FBXW7, MUTYH, PRKN, BAK1, TET2, ARID2, CDK12, FGF4, GNAS, MAP2K2, SDHD, JAK2, LZTR1, PIM1, POLE, FOXP3, DUSP6, ELF3, SMARCD1, LRP1B, PRKCI, CDKN1B, CYP2C19, PRKAR1A, ARID1A, PREX2, FGF6, TAF1, ANTXR1, MAP3K1, BCL2L1, GNA11, ADAMTS16, PRSS8, MAML2, EPHB6, ERCC3, SOX10, DIRAS3, ARFRP1, RBM10, CREBBP, CDKN2A, MXI1, BIRC5, RUNX1T1, TENT5C, CD274, HSPA4, MSH6, KIT, INPP4B, ELAC2, MSH2, PRKDC, BAP1, BCL7A, PIK3CB, EMSY, CCND2, CDK6, PAK3, AURKB, NOTCH1, ACVR2A, ATRX, TP53, CARD11, PRKCA, GATA6, TGFBR2, ETV1, ASPSCR1, ETV6, ZNF217, STAT4, RAD51, POLD1, EGFR, NRAS, CDKN2C, HGF, TOP2B, NTRK3, NTRK2, GNA13, MAPK8, U2AF1, AKT3, PIK3CA, SOX2, SHC1, PPP2R1A, KLHL6, LYN, RUNX3, CUL3, FGFR3, CBL, RB1, RANBP2, HMGA2, GAB1, ZBTB2, CCN6, BLM, ERCC2, MAPK8IP1, CCND1, ARID1B, CD79A, PIK3R1, CHEK1, BAD, IRF2, FOXL2, IKZF1, CYLD, XPO1, SMC3, SMAD3, CTLA4, FGF23, ACVR1B, FAT1, SMARCB1, AURKA, ACER2, ADAMTS20, TRAF6, FANCA, TAF15, CEBPA, CASP8, TOP1, EPHA5, ABL2, MAGI2, FGF19, VEGFA, DNMT3B, ING4, APC, GABRA6, CYP2D6, PTCH1, MAP2K1, KMT2D, SMAD2, ASXL1, ERCC1, EDNRA, KMT2A, ERBB2, BCOR, MYCN, NUP93, BCR, MDM2, NSD1, CHD2, HSD3B1, PDCD1LG2, STAG2, KAT6B, PMS2, PRKCB, IGF1, SOCS1, TGFB1, PDGFRB, CDKN2D, EPHA2, ERRFI1, TMPRSS2, EPCAM, STAT5B, HSP90AA1, PIK3C2G, MRE11, FGFR4, KIF5B, RUNX1, KRAS, RCOR1, GATA2, FLI1, CRLF2, AXIN1, EP300, DDR2, CBFB, MEN1, DOT1L, KEAP1, FGFR2, PARP1, NOTCH4, FOXO1, MYD88, RPTOR, MITF, TRIM33, STAT5A, PDGFRA, ERBB4, KIAA1549, MYC, TSHR, RET, PBX1, SOS1, ETV4, ERG, PIK3C2A, KEL, HDAC8, BHLHE40, NR4A3, CD74, SUFU, ING1, NF2, RORC, RNASEL, JUN, GNRHR, ESR1, ABL1, CDKN1A, GATA4, HDAC3, BRD3, PIK3CG, TOP2A, CHEK2, CDKN2B, PLK1, SMAD4, SDHC, DSCAM, PLCG2, GATA1, HDAC2, TNFRSF13B, FANCC, MLH1, SPEN, GID4, CDK8, KDM5C, PIK3C2B, PTK2B, EZH2, DNMT1, NTRK1, BRD4, MAPK3, TBX3, CTCF, PIK3R2, FGF12, SETD2, AMER1, MYCL, SLIT2, WT1, MSH4, FUBP1, RARG, NFE2L2, HDAC1, POU5F1, TNFAIP3, PML, VEGFB, PDK1, CRKL, CDK4, DNMT3A, IFNAR1, WDFY2, IGF2, NOTCH3, PALB2, PARP3, HDAC6, GSK3B, ATR, FANCL, PAX5, MMP9
Column: Table_3.xlsx-Table_S3-Table_S3_List_of_the_genes_in_the_NGS_panel_and_the_corresponding_Ensembl_IDs
Caption: Click here for additional data file

Genes (468): NOTCH2, PDGFRB, NKX2-1, BAP1, ATRX, MAX, KDM5C, SPTA1, NR4A3, CDKN1A, PIK3C3, ADGRB3, AURKB, SMARCB1, KDM5A, SMARCA2, SMAD2, CASP8, DIRAS3, KEL, KMT2D, RAC1, EPHB2, CHEK1, SDHD, MYCL, MET, ARID1B, PRKCB, IFNAR2, TGFBR2, AMER1, CBFB, LMO1, KDM6A, HRH2, CTLA4, MUC1, LYN, FAS, TSHR, PRKDC, CDKN1B, NTRK2, TNFRSF8, MUTYH, DSCAM, PAK3, GNRHR, FOXO3, KLF4, LPP, CYP2C19, CD79B, MDM4, CUL3, HMGA2, TNFRSF14, HNF1A, STAT5A, VEGFB, TBX3, PIK3CA, DUSP6, GNAQ, SPP1, SUFU, PIK3CG, BCORL1, SYK, MAZ, HDAC3, SDHC, FAT1, PDCD1LG2, KIT, CCN6, AR, ZNF703, PIK3C2B, NBN, HDAC1, ERCC2, FGF23, BCL2L2, SNCAIP, NFE2L2, ERBB2, FOXP3, TCF3, HSPA4, PREX2, BAK1, KMT2C, CTNNA1, INPP4B, MYC, STAG2, IGF1R, CYP2D6, SHC1, RNASEL, ADGRA2, NOTCH3, HDAC2, SMC3, SLIT2, PTEN, RUNX1, PIK3CB, STK11, INHBA, EWSR1, SMARCD1, SOX9, GID4, MTA3, STAT3, U2AF1, BHLHE40, PDCD1, CCND1, FGF19, SPEN, CDKN2A, TNFRSF13B, PLK1, ACVR2A, APCDD1, NFKBIA, MMP9, CARD11, EDNRA, SOCS1, ABL1, RAD21, TLR4, ANTXR1, IRF2, DNMT1, PARP2, BCL2, FANCD2, MSH2, MAPK3, ATM, FANCL, IFNAR1, BRCA2, FGFR4, AKT3, BRD4, HSD3B1, KAT6B, NF1, ING4, BRAF, BRD3, MLH1, ETV4, PIK3R1, FLT3, IGF1, GAB1, FOXP1, GNAS, IKBKE, TBX21, MUC16, STAT4, FANCF, GATA1, PRSS8, RANBP2, TSC2, NTRK3, RARB, HDAC4, CYP17A1, NOTCH4, HDAC8, GATA2, RUNX1T1, BCL2L11, PRKN, XPO1, HSP90AA1, GNA13, ING1, TENT5C, MAPK1, MYCN, TRIM33, ERG, CRLF2, AXL, EPHB6, ELF3, WDFY2, CDH1, EPHA2, PRKCI, RCOR1, SOS1, MAP2K1, PDGFRA, TP53, BRCA1, RARG, BCL7A, CCNE1, CRTC1, GRM3, TFE3, FUBP1, MAPK8, CREB1, SMAD3, ETV6, HDAC6, MED12, CD74, IGF2, IKZF1, CDK12, ETV1, EMSY, SRD5A2, MEN1, FGF4, NF2, POU5F1, FLI1, EPCAM, ADAMTS20, TOP1, CIC, CYP3A4, FLT4, FANCA, PARP4, TOP2A, KIF5B, MAP3K1, CRKL, ERBB4, ARID2, DAXX, POLD1, GRM8, PRKCA, FANCC, TGFB1, ATR, QKI, AK5, PML, SPOP, BCOR, NSD2, CEBPB, MPL, PBX1, PPP2R1A, FOXO1, NUP93, EGFR, TSC1, MRE11, CTCF, JUN, EPHB1, TRAF6, MXI1, IRF4, EML4, ROS1, JAK2, PDK1, MYD88, CCND2, ARID1A, AKR1B10, SOX10, KMT2A, SMARCA4, PARP3, CEBPA, MAP2K4, IDH1, ADAMTS16, DNMT3B, FGF10, LRP1B, GSK3B, AKT1, CDKN2B, RARA, ZBTB2, TAF15, CDK6, ASXL1, TET1, PTCH1, MAGI2, MCL1, HGF, RET, PIK3R2, RUNX3, ARFRP1, NSD3, SMO, FGF6, ACER2, CCND3, SMAD4, NPM1, FGFR1, PRDM1, CTNNB1, SRC, MSH4, MAML2, RAF1, BCL2L1, IRS2, MITF, WT1, ABL2, IDH2, GRB2, EPHA5, ACVR1B, FRS2, CD274, RICTOR, ERRFI1, CDK2, STAT5B, HRAS, PARP1, ERCC1, PIK3C2G, MSR1, GLI1, ELAC2, PBRM1, RBM10, VHL, BTG1, PIGF, VEGFA, CREBBP, EZH2, YY1, EP300, ADAMTS12, PRKAR1A, FGFR2, NRAS, TMPRSS2, ERCC3, H3-3A, LZTR1, GABRA6, RAD51, RNF43, PALB2, DOT1L, JAK1, GATA3, AXIN1, BARD1, POLE, BRD1, FGF7, TET2, BLM, MSH6, JAK3, CYLD, APC, AURKA, KDR, AKT2, GSTP1, MTOR, SDHB, ZNF143, RB1, MSH5, CHD4, DAG1, ALK, GATA4, GATA6, GRIN2A, CHEK2, IL7R, CBL, ESR1, FLCN, CSF1R, KLHL6, DNMT3A, PAX5, FGF12, SETD2, EPHA3, BCR, CDK8, CDKN2D, MAP2K2, FBXW7, CD79A, NTRK1, PTK2, CHD2, CDC73, PIM1, SOX2, BTK, FOXL2, CDKN2C, SDHA, EPHA7, TAF1, DDR2, FGFR3, NOTCH1, BIRC5, ERBB3, ZNF217, ARAF, RPTOR, MDM2, DICER1, RORC, PTK2B, FGF3, TOP2B, KRAS, PTPN11, RAD50, PLCG2, CDK4, KAT6A, UGT1A1, TNFAIP3, FGF14, FANCG, FANCE, FOXM1, PIK3C2A, KEAP1, PMS2, CASP3, NSD1, MAPK8IP1, SF3B1, TERT, GNA11, BAD, ASPSCR1, KIAA1549, FH, BRIP1
Column: Table_3.xlsx-Table_S3-Unnamed_1
Caption: Click here for additional data file

Genes (145): CDC42EP1, RUNX1T1, GPX3, AMOTL2, GPR88, BICC1, IRX5, POU6F2, FRZB, PACRG, ATP1A2, EDA2R, ZBTB47, LIN7A, TMEM59L, KAZALD1, PNMA6A, FAM110B, DCLK1, SCUBE1, NR2F2, F3, ADAM23, HOXA4, COL26A1, DACT3, TLCD4, ANTXR1, KANK4, ADAMTSL3, LRP3, PTH1R, ADAMTS5, JAM2, CYP4X1, NRP2, ATOH8, NLGN2, GGT5, TMEM130, GPR176, TSPAN12, GPX2, MUC3A, LAMC2, CDHR1, WNT11, XKRX, P2RX5, SLC12A2, ANXA3, CLDN3, KIRREL1, NTRK3, AGMO, FST, MAP6, CFAP300, CLDN8, BCAM, FHL1, ZDHHC1, SYCE1, DLL1, POLR3C, MMP17, FBN2, SCARA5, RIMS4, GHRH, PLA2R1, MSC, LYPD1, EBF1, NRK, KCNS1, EGFL6, FN1, PLAAT3, EPHB3, SEMA3E, COL9A2, PROM1, GALNT14, TPST1, MEIS3, DKK2, NALCN, UTS2R, RNF150, KL, LARGE1, EPHX2, PRDM6, FMO1, PXDC1, LHFPL6, FAM120C, ICAM5, PCDHB15, RTL5, DENND5B, SCG2, OSR1, NAV2, GCNT1, KIF1A, COL25A1, NRIP3, COL4A3, OOEP, KIF5C, EDIL3, MAB21L2, MICAL3, COL14A1, BEST3, RGS6, DDX43, SERTAD4, P4HA3, TSHZ2, TYW1B, LGR5, TP53AIP1, ARHGAP6, ADH1B, AGT, ATP6V0E2, PRUNE2, TUBB2B, C3orf70, MAP1B, ICAM4, PAQR5, BMP4, VASN, LYST, FGF17, MN1, PCOLCE2, MFAP4, CXCL1, TSHZ3, TBC1D9
Column: Table_3.xlsx-Table_S6-Table_S6_Genes_differential_expressed_between_the_MG_and_MG-_groups; Table_3.xlsx-Table_S6-Unnamed_1
Caption: Click here for additional data file

Paper: PMC8456088
